Paper: PMC9900809
Gene lists read by software from the paper's tables and supplementary files (Rummagene). Names were converted to human gene symbols, whatever the organism studied; row order is not kept.

Column: media-2.xlsx-Sheet1-Title_RNA-seq_data_for_SRA_UpDEGs_and_the_100_top_highly_expressed_genes_from_Figure_3C; media-2.xlsx-Sheet1-Unnamed_1
Caption: values for SRA UpDEGs and the top 100 highly expressed genes are provided in **Supplemental Table S2**
Genes (220): ABCA1, ACTB, ACTG1, ADAM9, AHNAK, ANLN, ANXA1, ANXA2, APOL6, ARC, ARCN1, ATP5F1B, B2M, B4GALT1, BIRC3, BMP2, BST2, C3, CALU, CANX, CAPN2, CAV1, CBX5, CCL20, CCL5, CD274, CD44, CDCP1, CDKN1A, CENPF, CHI3L1, CLDN1, CMPK2, COXFA4L3, CSE1L, CSF3, CTSB, CTSL, CXCL1, CXCL10, CYCS, DCBLD2, DDX60, DDX60L, DLL1, DNAJA1, DNER, DSP, DST, DTX3L, DYNC1H1, EEF1A1, EGR1, EIF4G2, EPSTI1, ERRFI1, FKBP1A, FLNC, FSTL1, GAPDH, GBP1, GBP3, GBP4, GBP5, GDF15, GNAS, HELZ2, HERC5, HERC6, HLA-A, HLA-B, HLA-C, HLA-E, HNRNPA1, HNRNPA2B1, HNRNPU, HSP90AA1, HSP90AB1, HSP90B1, HSPA5, HSPA8, HSPA9, IDO1, IFI27, IFI35, IFI44, IFI44L, IFI6, IFIH1, IFIT1, IFIT2, IFIT3, IFIT5, IFITM1, IFITM3, IFNB1, IGFBP4, IL1A, IL1B, IPO5, ISG15, ITGA2, ITGB1, KDELR2, KLHDC7B, KTN1, KYNU, LAMC1, LAMP2, LDHA, LEF1, LGALS3BP, LMO2, LOX, LY6E, MACF1, MKI67, MLKL, MME, MMP1, MSN, MUC16, MX1, MYD88, MYOF, NKX1-2, NLRC5, NPM1, NUCKS1, NUCLEOLIN, OAS1, OAS2, OAS3, OASL, PABPC1, PARP12, PARP14, PARP9, PCGF5, PCM1, PGK1, PI3, PID1, PLAUR, PLCG2, PLIN2, PLS3, PLSCR1, PMAIP1, PPIA, PRKDC, PRPF8, PRRC2C, PTGS2, RAC1, RAD21, RHOA, RIGI, RNF213, RPL11, RPL15, RPL4, RPL5, RPL6, RPL7, RPS20, RPS6, RSAD2, SACS, SAMD9, SAMD9L, SAMHD1, SCD, SCG2, SERBP1, SERPINE2, SERPING1, SLC15A3, SLC38A2, SLC39A14, SP100, SP110, SRRM2, SSR1, ST8SIA4, STAT1, STAT2, STC1, TAP1, TDRD7, TFPI2, THEMIS2, TLR3, TNFAIP3, TNFAIP6, TPBG, TPM1, TPM2, TPM3, TPM4, TPR, TPT1, TPX2, TRANK1, TRIM14, TRIM22, TRIM38, TUBA1A, TUBB, UBE2L6, USP18, VDAC1, VIM, WARS1, XAF1, YBX1, YWHAE, YWHAZ, ZC3HAV1, ZNFX1

Column: media-3.xlsx-Sheet1-Title_Nanostring_expression_data_from_Figure_2E; media-3.xlsx-Sheet1-Unnamed_1
Caption: ≥ 2-fold upregulated genes (13 total), and more ≥ 2-fold downregulated genes (4 total) (**Supplemental Table S1**)
Genes (177): ACVR1C, AFAP1L2, AHNAK, AJAP1, ALDH1A2, ALOX15, ANGPTL4, APOL6, ATF3, BMP2, BRINP1, BST2, BTG2, BTN3A1, CADM3, CCL5, CCN6, CDH13, CDH5, CDKN1A, CDO1, CEACAM1, CFB, CLDN1, CMPK2, CYGB, DCN, DDX60L, DKK3, DSP, DTX3L, DUSP4, DUSP6, ECRG4, EPHA7, EPSTI1, ETV1, FBLN1, FOXO1, GBP1, GBP3, GBP4, GBP5, GCH1, GDF15, GFPT2, GPC3, HERC5, HERC6, HLA-A, HLA-B, HLA-C, HLA-E, HLA-F, HPGD, HTRA1, ICAM1, IDO1, IFI27, IFI35, IFI44, IFI44L, IFI6, IFIH1, IFIT1, IFIT2, IFIT3, IFIT5, IFITM1, IFITM2, IFITM3, IGFBP4, IKZF2, IL1A, IL1B, IL6, INHBA, INPP4B, IRAG1, IRF1, IRF7, ISG15, ISG20, ITGA5, KLF4, KLF5, KLHDC7B, LAP3, LGALS3BP, LHX6, LIF, LIMA1, LRIG1, LY6E, MAST4, MCC, MME, MMP1, MT1M, MT2A, MX1, MYD88, NDRG1, NEDD4L, NGFR, NLRC5, NNAT, NOTCH1, OAS1, OAS2, OAS3, OASL, PARP12, PARP14, PARP9, PCGF5, PDCD1LG2, PDGFRL, PLA2G4A, PLA2R1, PLAUR, PLK5, PLSCR1, PMAIP1, PROX1, PSMB8, PTGS2, RHOB, RIGI, RNF180, RNF19B, RPS6KA2, RSAD2, SAMD9, SAMD9L, SAMHD1, SECTM1, SEMA3B, SERPING1, SHFL, SLC15A3, SOD2, SOX7, SP100, SP110, SPRY4, SRPX, STAT1, STAT2, STRIP2, TAP1, TBX15, TDRD7, TFPI2, TGFBR2, THBD, THEMIS2, THRB, TIMP3, TNFAIP3, TNIP3, TP63, TRANK1, TRIM14, TRIM22, TRIM69, TXNIP, UBE2L6, USP18, VEGFA, WIF1, XAF1, ZBTB16, ZBTB7C, ZC3HAV1, ZFP36, ZNFX1
